Paper: PMC12132226 (part 7 of 10)
Gene lists read by software from the paper's tables and supplementary files (Rummagene). Names were converted to human gene symbols, whatever the organism studied; row order is not kept.

Column: media-1.xlsx-Cl_5_0-symbol
Genes (1735): A2ML1, AAMDC, AARS1, ABCA1, ABCB4, ABCC1, ABCC2, ABCE1, ABCG2, ABHD18, ABHD8, ACAA2, ACAD9, ACADL, ACADS, ACADVL, ACAT1, ACE, ACSL3, ACSL4, ACSS2, ACSS3, ACTB, ACTG1, ACTN1, ACTN2, ACTR10, ACTR2, ACTR3, ADA, ADAM10, ADAM23, ADARB2, ADCY9, ADD1, ADH5, ADSL, AFDN, AFG1L, AFG3L2, AGAP1, AGAP3, AGBL2, AGO1, AGO2, AGO3, AHCY, AHCYL2, AK1, AK2, AK5, AK7, AK9, AKAP17A, ALDH2, ALDH3B1, ALDH6A1, ALG1, ALKBH3, ANAPC4, ANK2, ANK3, ANKAR, ANKRD17, ANKRD44, ANKUB1, AP1G1, AP1M1, AP1S2, AP2A2, AP2M1, AP2S1, AP3B2, AP3D1, APAF1, APBA1, APEH, API5, APMAP, APP, AQP4, AQR, ARCN1, ARF1, ARF5, ARFGAP2, ARFGEF2, ARHGAP15, ARHGAP21, ARHGAP8, ARHGDIA, ARIH2, ARL16, ARL8B, ARMC2, ARMC6, ARPC5L, ARPP19, ASF1B, ASH1L, ASIC5, ASL, ASNSD1, ASPSCR1, ATAD3B, ATG3, ATIC, ATP10A, ATP10B, ATP11A, ATP1A1, ATP2B3, ATP2C1, ATP5F1A, ATP5F1B, ATP5MC2, ATP5MG, ATP5PO, ATP6V0B, ATP6V0C, ATP6V1B2, ATP6V1C1, ATP6V1D, ATP6V1E1, ATP6V1G2, ATP8A1, ATP9B, B3GLCT, BAK1, BANF1, BAP1, BAZ1B, BBOF1, BBS2, BBS7, BCL2L1, BCL7A, BEST2, BIRC6, BKGD, BMS1, BPTF, BRAP, BRD3, BRD7, BRF1, BSDC1, BTBD10, BTF3, BTRC, BUD31, C10orf53, C11orf65, C1QTNF3, C1orf50, C22orf23, C2CD3, C2orf81, CA13, CACNA1H, CACNA2D2, CACNA2D3, CACNB1, CACTIN, CACYBP, CADPS, CALM2, CALML3, CALR, CALU, CAMK2D, CAMSAP2, CANX, CAP1, CAPN3, CAPN5, CAPN9, CAPRIN1, CAPSL, CAPZA2, CASK, CASP7, CASZ1, CATIP, CAV1, CAV3, CBFB, CBL, CBR1, CBX1, CBX3, CC2D1A, CC2D2A, CCAR1, CCDC112, CCDC146, CCDC170, CCDC180, CCDC191, CCDC33, CCDC39, CCDC40, CCDC57, CCDC63, CCDC66, CCDC77, CCDC81, CCDC83, CCDC88A, CCDC93, CCNG2, CCNK, CCNL1, CCNQ, CCNT2, CCNY, CCT2, CCT4, CCT5, CCT6A, CCT7, CD151, CD63, CD9, CDC37, CDC42, CDC42BPA, CDC50A, CDC5L, CDIP1, CDK11B, CDK12, CDK18, CDK5R1, CDKL1, CDV3, CELF2, CELF5, CELSR1, CEP104, CEP112, CEP131, CEP135, CEP162, CEP290, CEP43, CEP83, CEP89, CERK, CERS2, CETN1, CFAP100, CFAP107, CFAP126, CFAP157, CFAP161, CFAP184, CFAP20, CFAP206, CFAP210, CFAP276, CFAP298, CFAP43, CFAP44, CFAP45, CFAP52, CFAP53, CFAP54, CFAP57, CFAP58, CFAP65, CFAP69, CFAP70, CFAP77, CFAP91, CFL1, CHAC1, CHAT, CHD2, CHD4, CHD6, CHD9, CHERP, CHL1, CHMP2A, CHMP3, CHMP4A, CHMP5, CHORDC1, CHRNA4, CIMAP1A, CIMIP1, CISD2, CKAP5, CLASRP, CLCA4, CLIC4, CLINT1, CLIP1, CLK2, CLK4, CLPTM1, CLPX, CLSTN1, CLSTN2, CLTA, CLTC, CLUH, CLXN, CNBP, CNNM2, CNOT1, CNOT4, CNOT6, CNOT7, CNTN2, CNTRL, COA6, COASY, COG5, COL11A1, COL11A2, COL24A1, COL4A1, COL5A2, COPA, COPB1, COPB2, COPS2, COPS3, COPS6, COPS7B, COPZ1, COQ2, COQ5, CORO1C, COTL1, COX4I2, COX5A, CPE, CPNE2, CPNE5, CPNE8, CPNE9, CPOX, CPPED1, CPSF3, CREB3L1, CREBBP, CRHR1, CRKL, CROCC, CRYL1, CS, CSDE1, CSK, CSNK1A1, CSNK2A1, CSNK2B, CTNNB1, CTNNBL1, CTPS1, CTR9, CTSD, CTTN, CUL1, CUL2, CUX1, CWC15, CXorf58, CYB5A, CYC1, CYCS, CYFIP2, CYLD, CYTH1, DAB2IP, DAD1, DAGLB, DAPK1, DAXX, DAZAP1, DBI, DBNL, DCC, DCDC2, DCP1A, DCTN1, DDOST, DDX1, DDX17, DDX21, DDX23, DDX39B, DDX3X, DDX4, DDX46, DDX5, DDX6, DENND5B, DESI2, DGKB, DGKQ, DHX38, DHX58, DHX8, DHX9, DICER1, DIP2A, DIP2C, DLAT, DLD, DLG2, DMD, DMXL1, DNA2, DNAAF1, DNAAF3, DNAAF4, DNAAF9, DNAH1, DNAH10, DNAH3, DNAH5, DNAH6, DNAH7, DNAH9, DNAI1, DNAI2, DNAJA1, DNAJA3, DNAJA4, DNAJC1, DNAJC11, DNAJC2, DNAJC25, DNAJC3, DNAJC7, DNAJC8, DNAL4, DNALI1, DNLZ, DNM1, DNM3, DOC2B, DOCK1, DOCK9, DOHH, DOT1L, DPP3, DPP6, DPY30, DPYSL2, DPYSL3, DPYSL5, DRC1, DRC10, DRC11, DRC2, DRC4, DRC7, DRD5, DSCAM, DST, DTNA, DTYMK, DUS2, DUSP10, DUSP14, DVL2, DYM, DYNC1H1, DYNC1I1, DYNC2H1, DYNC2I1, DYNLL1, DYNLRB2, DYNLT1, DYNLT2B, DYNLT4, DYRK1A, DYSF, E2F4, EBF3, ECE2, EDC4, EDF1, EEF1A1, EEF1B2, EEF1G, EFCAB5, EFCAB6, EFHC1, EFHC2, EGFLAM, EGR1, EIF1AX, EIF1B, EIF2S3, EIF3A, EIF3B, EIF3C, EIF3D, EIF3E, EIF3F, EIF3H, EIF3I, EIF3K, EIF3M, EIF4A3, EIF4E1B, EIF4G1, EIF4G2, EIF4G3, EIF4H, EIF5, EIF5A, EIF5AL1, EIF5B, ELAPOR2, ELMO2, ELOVL3, EMC1, EMC10, EMC2, EMC3, EML1, EML6, ENKD1, ENKUR, ENO1, ENPP4, ENPP6, ENY2, EPB41, EPB41L2, EPB41L3, EPC1, EPN2, EPRS1, EPS15L1, ERBB4, ERC1, ERH, ERLIN2, ESD, ETF1, ETFB, EWSR1, EXD2, EXO1, EXOC1, EXOC3, EXOSC7, FABP3, FABP7, FAF1, FAF2, FAM120B, FAM135A, FAM227B, FAM32A, FANK1, FARS2, FAT1, FAT4, FAU, FBN2, FERMT2, FGFR1OP2, FGFR4, FHAD1, FHIP1A, FKBP15, FKBP1B, FKBP2, FKBP4, FKBP8, FLII, FLOT1, FLOT2, FMNL2, FNBP1L, FNDC3A, FOXJ2, FRMD5, FRYL, FSCN1, FSIP1, FTCD, FTH1, FTSJ3, FXR2, FYN, FZD4, GABARAP, GABRB3, GANAB, GAPDH, GAR1, GART, GAS2L1, GATM, GCC1, GCC2, GCLM, GCN1, GDI1, GFM1, GFPT2, GGT1, GHITM, GK, GLG1, GLIPR1, GLIPR1L1, GLIPR2, GLRA2, GLRA3, GLUD1, GLUL, GNA13, GNAL, GNAO1, GNAQ, GNAS, GNB4, GNG12, GNG7, GOT1, GOT2, GPATCH1, GPATCH4, GPC4, GPC6, GPCPD1, GPD1, GPI, GPR107, GPX4, GRAMD1A, GRIA1, GRIK2, GRIK3, GRIN1, GRIN3A, GRK6, GRPEL1, GSK3B, GSTM4, GTF2A2, GTF2B, GTF3C5, GTPBP1, GTPBP4, GYG2, H2AC1, H2AC20, H3-3A, H4C1, HADHA, HCN1, HDAC2, HDLBP, HEATR5B, HECTD1, HELZ, HELZ2, HERC2, HERPUD1, HEXB, HIP1, HK2, HM13, HMCN1, HMG20A, HMGB1, HMGB2, HNRNPA2B1, HNRNPD, HNRNPDL, HNRNPF, HNRNPL, HNRNPUL1, HPCAL1, HPGDS, HPS5, HSBP1, HSD17B10, HSF1, HSP90AA1, HSP90B1, HSPA4L, HSPA5, HSPA8, HSPA9, HSPD1, HSPE1, HSPG2, HTATIP2, HTR1A, HTT, HUWE1, HYDIN, HYPK, IAH1, IDH2, IFT122, IFT140, IFT172, IFT20, IFT56, IFT57, IFT74, IFT80, IFT81, IGFALS, IKBKE, ILK, ILKAP, IMPDH1, INO80, INPP5A, INPP5F, INSR, INTS3, INTS6L, IPMK, IPO5, IPO7, IQCH, IQUB, ISCU, ITGA5, ITGB1, ITSN1, IVNS1ABP, IWS1, JADE1, KARS1, KAT2B, KAT5, KCNAB2, KCNH7, KCNH8, KCNMA1, KDELR2, KDM1A, KDM1B, KDM2B, KDM3A, KDM5D, KDM6A, KHDRBS2, KHNYN, KHSRP, KIAA0513, KIF15, KIF17, KIF19, KIF1A, KIF1B, KIF26A, KIF27, KIF3A, KIF3B, KIF5B, KIF6, KIFAP3, KLC2, KLKB1, KMT2C, KMT5A, KPNA4, KRR1, KRTCAP2, L2HGDH, LAMA1, LARP1, LARP1B, LARS1, LASP1, LBR, LCMT2, LDB1, LEF1, LEMD3, LENG8, LETM1, LIMS1, LIN37, LIN54, LIN7B, LIN9, LMF2, LMNA, LMO1, LNX2, LONP1, LOXHD1, LPCAT1, LRBA, LRP2BP, LRP4, LRRC27, LRRC45, LRRC47, LRRC56, LRRC59, LRRCC1, LRRFIP2, LRWD1, LSM1, LSM14A, LTA4H, LTN1, LUC7L, LUC7L3, LYPLA1, LZIC, LZTFL1, MACF1, MACO1, MADD, MAEA, MAGOHB, MAN2A1, MAN2C1, MANF, MAP3K11, MAP3K2, MAP3K3, MAP3K4, MAP3K5, MAP3K7, MAP4K5, MAPK10, MAPK11, MAPKBP1, MAPRE1, MARCHF5, MARK2, MARK3, MAT2A, MAU2, MBD3, MBLAC1, MCM5, MCM6, MDH1, MDH2, MDN1, ME1, MED19, MEIG1, MEIS2, METAP2, METTL14, METTL25, MFAP1, MFN1, MFN2, MGST3, MIB1, MICOS10, MIEN1, MIF, MIMS1, MINDY4, MKS1, MLX, MMAB, MNAT1, MNS1, MORC2, MORF4L1, MORN1, MORN3, MORN5, MOV10L1, MPDZ, MPP2, MPPED1, MRAS, MRC1, MRC2, MROH1, MRPL12, MRPS16, MRPS25, MRPS35, MRPS5, MRPS9, MSH4, MSI1, MSI2, MSN, MT-CO1, MT-CO2, MT-ND2, MT-ND4, MT-ND5, MTA3, MTHFD1, MTRFR, MTSS2, MVP, MYCBP, MYCBP2, MYEF2, MYG1, MYH11, MYL1, MYL12B, MYL6B, MYL9, MYO15A, MYO1E, MYO6, MYO7A, MYOF, NAA10, NAA15, NAA20, NAA40, NACA, NALCN, NAP1L1, NAPEPLD, NARS1, NAV2, NCAPD2, NCAPH, NCLN, NCOA5, NCOR1, NCSTN, NDRG1, NDUFA12, NDUFA13, NDUFA8, NDUFA9, NDUFAF3, NDUFB5, NDUFB8, NDUFB9, NDUFS1, NDUFS4, NDUFS5, NDUFV1, NEDD8, NEK1, NEK3, NEK7, NEK8, NELL2, NEMF, NEO1, NF1, NFAT5, NFIX, NFX1, NIPBL, NIPSNAP1, NISCH, NKX2-4, NME1, NME2, NME8, NNT, NOMO2, NOP10, NOP56, NOSTRIN, NOTCH2, NPEPPS, NPHP1, NPR1, NRXN1, NSA2, NSD1, NSD2, NSF, NTMT1, NUB1, NUBP2, NUCB1, NUCLEOLIN, NUDC, NUDCD1, NUDCD3, NUDT18, NUDT9, NUP205, NUP210, NUP50, NVL, NWD2, ODAD3, ODAD4, ODC1, OFD1, OGDHL, OGT, OLA1, OMA1, ONECUT1, OPLAH, OSBP2, OSBPL2, OSBPL9, OTOF, OXA1L, OXCT1, P2RX4, P4HB, PA2G4, PABPC4, PACRG, PAFAH1B1, PAK1, PAK3, PAN3, PAPSS2, PARP2, PARP3, PARVB, PBRM1, PBX3, PCCA, PCCB, PCDH1, PCDH11X, PCDH11Y, PCDH9, PCDHB10, PCK1, PCK2, PCSK1, PCSK2, PDCD11, PDCD4, PDE2A, PDIA3, PDIA5, PDS5B, PELI2, PELO, PFDN2, PFDN4, PFDN6, PGBD3, PGD, PGK1, PGLYRP2, PGM1, PGRMC2, PHACTR4, PHB1, PHF7, PHKB, PHTF2, PI16, PI4KA, PIBF1, PICK1, PIGP, PIGT, PIK3C3, PIM1, PIP4P2, PITPNA, PIWIL1, PKD1L2, PKD2, PKD2L1, PKM, PKN2, PLAC8L1, PLCB4, PLCE1, PLEKHM3, PLK1, PLSCR1, PNKP, PNN, PNPLA7, POGK, POLA1, POLG, POLH, POLR2A, POLR2B, POLR2K, POLRMT, POR, PPEF1, PPFIA1, PPFIA2, PPFIBP1, PPIB, PPIG, PPIL6, PPM1A, PPP1CA, PPP1R12B, PPP2CA, PPP2R1A, PPP2R2A, PPP3CA, PPP3R1, PPP4R3A, PRDX2, PRDX3, PRDX5, PRELID3B, PRKACA, PRKAR1B, PRKAR2A, PRKCA, PRKCI, PRKCSH, PRKDC, PRMT1, PRMT8, PROX1, PRP4K, PRPF19, PRPF38A, PRPF38B, PRPF6, PRPF8, PRSS12, PRXL2B, PRXL2C, PSD3, PSENEN, PSMA4, PSMB1, PSMB4, PSMB7, PSMC4, PSMC5, PSMD1, PSMD12, PSMD13, PSMD14, PSMD3, PSMD4, PTBP1, PTK7, PTP4A3, PTPN23, PTPN4, PTPRN2, PTRH2, PTS, PUM2, PURA, PYGM, QDPR, QPRT, RAB11A, RAB11FIP3, RAB1A, RAB28, RAB2A, RAB39B, RAB3C, RAB4A, RAB5A, RAB7A, RAB8A, RABGAP1L, RAC1, RAC2, RACK1, RAD23A, RAD50, RAD54L2, RAF1, RALA, RALGAPA1, RAN, RANBP10, RAP1B, RAPGEF4, RARS1, RASGRF1, RASSF8, RBBP5, RBBP6, RBBP7, RBCK1, RBM10, RBM18, RBM22, RBM24, RBM25, RBM39, RBM4, RBM8A, RBPMS, RBSN, RBX1, RCC1, RCN1, RCN2, RECQL, RECQL5, REV1, RFC5, RGS5, RHOA, RIBC2, RIC1, RIGI, RIIAD1, RILPL1, RIMS2, RIPOR2, RMDN1, RMND1, RNASEH1, RNF123, RNF217, RNF31, RNF40, ROPN1L, RPGRIP1L, RPL11, RPL12, RPL13, RPL13A, RPL17, RPL18, RPL18A, RPL19, RPL21, RPL22, RPL23, RPL23A, RPL24, RPL26, RPL27, RPL27A, RPL28, RPL29, RPL3, RPL30, RPL31, RPL32, RPL35A, RPL36, RPL36A, RPL37A, RPL38, RPL39, RPL5, RPL6, RPL7, RPL7A, RPL8, RPL9, RPLP0, RPLP1, RPLP2, RPN1, RPN2, RPS10, RPS11, RPS12, RPS13, RPS14, RPS15, RPS15A, RPS16, RPS17, RPS19, RPS2, RPS20, RPS21, RPS23, RPS25, RPS28, RPS3, RPS3A, RPS4Y1, RPS5, RPS6KB1, RPS6KB2, RPS7, RPS8, RPS9, RPSA, RRM1, RRS1, RSBN1L, RSPH1, RSPH14, RSPH3, RSPH4A, RSPH6A, RSPH9, RSRC2, RTF1, RTN1, RUNDC1, RUSF1, RUVBL1, RUVBL2, RYK, RYR2, SAP18, SAR1A, SARAF, SARNP, SART1, SART3, SAXO1, SAXO2, SBF2, SCAMP1, SCAP, SCAPER, SCGN, SCLT1, SCN2A, SCO1, SCP2, SDAD1, SDCBP, SDF4, SDHA, SDHB, SDHC, SDHD, SDSL, SEC11C, SEC13, SEC24C, SEC31A, SEC61B, SEC61G, SECISBP2L, SEL1L, SEL1L3, SELENOF, SELENOM, SELENOT, SELENOW, SEPHS1, SEPTIN11, SEPTIN4, SEPTIN7, SERP2, SET, SETD2, SETMAR, SF1, SF3A1, SF3A2, SF3A3, SF3B1, SF3B2, SF3B3, SF3B5, SF3B6, SFI1, SFSWAP, SGSM1, SGTB, SHANK3, SIDT1, SIK2, SIN3A, SKI, SKP1, SLC12A5, SLC12A9, SLC15A2, SLC16A12, SLC25A12, SLC25A30, SLC2A3, SLC30A2, SLC30A9, SLC35E1, SLC38A11, SLC39A7, SLC40A1, SLC46A3, SLC4A10, SLC60A1, SLC6A5, SLC9B2, SLMAP, SLU7, SMAD3, SMARCA1, SMARCA4, SMARCA5, SMARCAD1, SMARCB1, SMARCC2, SMARCD1, SMC1A, SMC3, SMC4, SMG6, SMYD1, SMYD5, SNAP25, SND1, SNRNP200, SNRNP70, SNRPB, SNRPC, SNRPD2, SNRPD3, SNRPF, SNTB1, SNW1, SNX2, SNX27, SNX32, SOAT1, SOD2, SORT1, SOX2, SPAG1, SPAG16, SPAG17, SPAG6, SPAST, SPATA6, SPCS1, SPCS2, SPCS3, SPECC1L, SPEF2, SPEN, SPG7, SPMIP5, SPON1, SPTAN1, SPTBN1, SPTLC1, SRCAP, SRGAP1, SRGAP3, SRP68, SRP72, SRPK3, SRPRA, SRPRB, SRRT, SRSF1, SRSF10, SRSF4, SRSF6, SSR1, SSR2, SSR3, SSRP1, SSTR4, ST13, STIL, STIM1, STIP1, STK10, STK24, STK3, STK36, STK38L, STK4, STOM, STOML3, STRIP1, STRN, STT3A, STUM, STXBP1, STXBP2, STXBP5, SUCLA2, SUGP1, SUGT1, SUPT16H, SUPT5H, SUPT6H, SUZ12, SYAP1, SYDE2, SYK, SYMPK, SYN2, SYNE1, SYNGR2, SYNJ1, SYP, SYT1, SYT11, SYT14, TAF1, TAGLN3, TAOK1, TAOK2, TARDBP, TBC1D13, TBC1D30, TBC1D31, TBCA, TCHP, TCP1, TDRKH, TECR, TEKT1, TEKT2, TEKT3, TEKT4, TENM2, TENT4A, TENT5D, TEP1, TEX2, TEX9, TH, THOC1, THOC2, TIA1, TIGD1, TIGD6, TIMCC, TIPE1, TKT, TLE3, TLE4, TLN1, TM2D1, TM9SF4, TMBIM1, TMED10, TMED4, TMED7, TMEM107, TMEM129, TMEM14C, TMEM184C, TMEM222, TMEM258, TMEM50B, TMPRSS2, TMPRSS9, TNIK, TOB2, TOGARAM1, TOMM20, TOMM40, TOMM70, TOP1, TOP2A, TP63, TPD52L2, TPGS1, TPI1, TPK1, TPM1, TPM3, TPR, TPRG1, TPT1, TRA2A, TRA2B, TRAF2, TRAF3, TRAF4, TRAF5, TRAF6, TRAM1, TRAP1, TRAPPC11, TRAPPC8, TRHDE, TRIM9, TRIO, TRIP11, TRIP12, TRMT1L, TRPA1, TRPC6, TRPM2, TRPM3, TRPT1, TSFM, TSGA10, TSNAXIP1, TSPAN11, TSPAN17, TSPAN9, TSPOAP1, TSTD1, TTC21B, TTC38, TTC6, TTLL7, TTLL9, TTN, TUB, TUBA1A, TUBA1C, TUBB4B, TUFM, TUSC3, TUT7, TXLNA, TXN, TXNDC9, TXNRD1, TXNRD2, U2AF1, U2AF2, U2SURP, UBA1, UBA52, UBAC1, UBB, UBE2B, UBE2D2, UBE2G1, UBE2G2, UBE2I, UBE2L3, UBE2M, UBE2N, UBE2V1, UBE2Z, UBL3, UBL5, UBR3, UBR4, UBR5, UBXN4, UCHL3, UCHL5, UFC1, UGCG, UNC13B, UNC50, UNC5B, UNC80, UNG, UPF3B, UQCC1, UQCRC1, UQCRFS1, UQCRQ, UROS, USP14, USP2, USP3, USP5, USP6NL, USP7, UTP14A, VAMP1, VAPA, VBP1, VCP, VDAC1, VDAC2, VMP1, VPS13C, VPS28, VPS29, VPS35, VPS37C, VPS45, VPS4A, VWA3A, VWA3B, VWA5A, WAPL, WASL, WDFY3, WDR35, WDR46, WDR49, WDR70, WDR81, WDR83OS, WDR86, WNK1, WWOX, XBP1, XIAP, XIRP2, XPA, XRCC5, XRN1, XRN2, XRRA1, YBX2, YBX3, YIF1B, YIPF3, YME1L1, YPEL5, YTHDC1, YTHDF2, YWHAE, YWHAZ, ZBBX, ZBED8, ZC2HC1A, ZC3H12C, ZDHHC2, ZDHHC3, ZFAND5, ZFR, ZFYVE26, ZGPAT, ZMPSTE24, ZMYM2, ZMYND11, ZNF207, ZNF226, ZNF333, ZNF346, ZNF878, ZNFX1, ZNRD2, ZRANB1, ZRANB2, ZRSR2

Column: media-1.xlsx-Cl_5_1-symbol
Genes (1848): A2ML1, AARS1, ABCA1, ABCB4, ABCC1, ABCC2, ABCC8, ABCD4, ABCE1, ABCG2, ABHD11, ABHD18, ACAA2, ACAD9, ACADL, ACADVL, ACAT1, ACE, ACSL3, ACSL4, ACSS2, ACSS3, ACTB, ACTG1, ACTN1, ACTN2, ACTR10, ACTR2, ACTR3, ACVR1, ADA, ADAM10, ADAM23, ADARB2, ADD1, ADGRL3, ADH5, ADSL, AFDN, AFG1L, AFG3L2, AGAP1, AGAP3, AGBL2, AGL, AGO1, AGO2, AGO3, AGPAT4, AHCY, AHCYL2, AHI1, AHR, AK1, AK2, AK5, AK7, AK9, AKAP17A, ALDH2, ALDH3B1, ALDH6A1, ALG1, ALKBH3, AMMECR1L, AMPD2, ANAPC4, ANK2, ANK3, ANKAR, ANKRD17, ANKRD28, ANKRD44, ANKUB1, AP1G1, AP1M1, AP1S2, AP2A2, AP2M1, AP3B2, AP3D1, APAF1, APBA1, APEH, API5, APMAP, APP, AQP4, AQR, ARCN1, ARF1, ARF5, ARFGAP2, ARFGEF2, ARHGAP15, ARHGAP21, ARHGAP8, ARHGDIA, ARIH2, ARL16, ARL8B, ARMC3, ARMC6, ARPC2, ARPC5L, ARPP19, ASF1B, ASH1L, ASL, ASNSD1, ASPSCR1, ATAD3B, ATG3, ATIC, ATP10A, ATP10B, ATP1A1, ATP2B3, ATP5F1A, ATP5F1B, ATP5MC2, ATP5MG, ATP5PO, ATP6V0B, ATP6V0C, ATP6V0D1, ATP6V1B2, ATP6V1E1, ATP6V1G2, ATP8A1, ATP9B, B3GLCT, B4GALT3, BAK1, BANF1, BAP1, BAZ1B, BBOF1, BBS1, BBS2, BBS5, BBS7, BCAT1, BCHE, BCL2L1, BCL7A, BEST2, BIRC6, BKGD, BMS1, BPTF, BRAP, BRD3, BRD7, BRF1, BRSK2, BSDC1, BSG, BTBD10, BTF3, BTRC, BUD31, C10orf53, C1QTNF3, C1orf50, C22orf23, C2CD3, C2orf81, CA13, CABCOCO1, CACNA1H, CACNA2D2, CACNA2D3, CACNB1, CACTIN, CACYBP, CADPS, CALM2, CALML3, CALR, CALU, CAMK2D, CAMSAP1, CAMSAP2, CANX, CAP1, CAPN3, CAPN9, CAPRIN1, CAPSL, CAPZA2, CASD1, CASK, CASP3, CASP7, CASZ1, CATIP, CAV1, CAV3, CBFB, CBL, CBR1, CBX1, CBX3, CC2D1A, CC2D2A, CCAR1, CCDC124, CCDC13, CCDC146, CCDC170, CCDC180, CCDC191, CCDC33, CCDC39, CCDC40, CCDC57, CCDC63, CCDC66, CCDC81, CCDC88A, CCDC93, CCNG2, CCNK, CCNL1, CCNQ, CCNT2, CCNY, CCT2, CCT4, CCT5, CCT6A, CCT7, CD109, CD151, CD63, CD9, CDC14A, CDC37, CDC42, CDC42BPA, CDC50A, CDC5L, CDIP1, CDK11B, CDK12, CDK16, CDK18, CDKL1, CDV3, CDYL2, CELF2, CELF5, CELSR1, CEP131, CEP135, CEP162, CEP290, CEP43, CEP78, CEP83, CEP89, CEP95, CEPT1, CERK, CERS2, CETN1, CETN3, CFAP100, CFAP107, CFAP126, CFAP157, CFAP184, CFAP20, CFAP206, CFAP210, CFAP221, CFAP251, CFAP276, CFAP298, CFAP43, CFAP44, CFAP45, CFAP52, CFAP53, CFAP54, CFAP57, CFAP58, CFAP61, CFAP65, CFAP70, CFAP77, CFAP91, CFL1, CHAC1, CHAT, CHD2, CHD4, CHD6, CHD9, CHERP, CHFR, CHL1, CHMP2A, CHMP3, CHMP4A, CHMP5, CHORDC1, CHRNA4, CHRNA9, CIMAP1A, CIMIP1, CISD2, CKAP5, CLASRP, CLCA4, CLIC4, CLINT1, CLIP1, CLK2, CLK4, CLPTM1, CLPX, CLSTN1, CLSTN2, CLTA, CLTC, CLUH, CLXN, CMPK1, CNBP, CNGA3, CNKSR3, CNNM2, CNOT1, CNOT4, CNOT6, CNOT7, CNP, CNTN2, CNTNAP2, CNTRL, COA6, COASY, COG5, COL11A1, COL11A2, COL24A1, COL4A1, COL5A2, COPA, COPB1, COPB2, COPS2, COPS3, COPS6, COPS7B, COPZ1, COQ2, COQ5, CORO1C, COTL1, COX4I2, COX5A, CPAP, CPE, CPNE2, CPNE5, CPNE8, CPOX, CPPED1, CPSF3, CPT1A, CREB3L1, CREBBP, CRKL, CROCC, CRYL1, CS, CSDE1, CSK, CSNK1A1, CSNK1D, CSNK2A1, CSNK2B, CTNNB1, CTNNBL1, CTPS1, CTR9, CTSD, CTTN, CUL1, CUX1, CWC15, CXorf58, CYB5A, CYB5D1, CYB5R4, CYC1, CYCS, CYFIP2, CYLD, CYP3A4, DAB2IP, DAD1, DAGLB, DAPK1, DAXX, DAZAP1, DBI, DBNL, DCC, DCDC2, DCP1A, DCTN1, DDOST, DDR2, DDX1, DDX17, DDX21, DDX23, DDX39B, DDX3X, DDX4, DDX46, DDX5, DDX6, DENND5B, DESI2, DGKB, DGKQ, DHX38, DHX58, DHX8, DHX9, DICER1, DIP2A, DIP2C, DIRAS2, DISP1, DLAT, DLD, DLG2, DMD, DMXL1, DNA2, DNAAF1, DNAAF3, DNAAF4, DNAAF9, DNAH1, DNAH10, DNAH2, DNAH3, DNAH5, DNAH6, DNAH7, DNAH9, DNAI1, DNAJA1, DNAJA3, DNAJA4, DNAJB13, DNAJC1, DNAJC11, DNAJC2, DNAJC25, DNAJC3, DNAJC7, DNAJC8, DNAL1, DNAL4, DNALI1, DNLZ, DNM1, DOC2B, DOCK1, DOCK7, DOCK9, DOHH, DOT1L, DPP3, DPP6, DPY30, DPYSL2, DPYSL3, DPYSL5, DRC1, DRC10, DRC11, DRC2, DRC4, DRC7, DSCAM, DST, DTNA, DTYMK, DUS2, DUSP10, DUSP14, DUSP6, DVL2, DYM, DYNC1H1, DYNC1I1, DYNC2H1, DYNC2I1, DYNLL1, DYNLRB2, DYNLT1, DYNLT2B, DYNLT4, DYRK1A, DYSF, DZANK1, E2F4, EBF3, ECE2, EDC4, EDF1, EEF1A1, EEF1B2, EEF1G, EEF2K, EFCAB5, EFCAB6, EFHC1, EFHC2, EGFLAM, EGR1, EIF1AX, EIF1B, EIF2S3, EIF3A, EIF3B, EIF3C, EIF3D, EIF3E, EIF3F, EIF3H, EIF3I, EIF3K, EIF3M, EIF4A3, EIF4E1B, EIF4G1, EIF4G2, EIF4G3, EIF4H, EIF5, EIF5A, EIF5AL1, EIF5B, EIPR1, ELAPOR2, ELMO2, ELMOD3, ELOVL3, EMC1, EMC10, EMC2, EMC3, EML1, EML6, ENKD1, ENKUR, ENO1, ENPP4, ENPP5, ENPP6, ENY2, EPB41, EPB41L2, EPB41L3, EPC1, EPN2, EPPIN, EPRS1, EPS15L1, ERBB4, ERC1, ERH, ERLEC1, ERLIN2, ERP29, ESD, ETF1, ETFB, EWSR1, EXD2, EXO1, EXOC1, EXOC2, EXOC3, EXOSC7, FABP3, FABP7, FAF1, FAF2, FAM120B, FAM135A, FAM13A, FAM151B, FAM227B, FAM32A, FANK1, FARP2, FARS2, FAT1, FAU, FBF1, FBN2, FBXL2, FBXO16, FBXO8, FBXW10, FBXW11, FERMT2, FGFR1OP2, FGFR4, FHAD1, FHIP1A, FHL3, FKBP15, FKBP1B, FKBP2, FKBP4, FKBP8, FLACC1, FLCN, FLOT1, FLOT2, FMNL2, FMR1, FNDC3A, FOXJ1, FOXJ2, FRYL, FSCN1, FSIP1, FTCD, FTH1, FTSJ3, FXR2, FYN, FZD4, FZD5, GABARAP, GABRB3, GALNT1, GANAB, GAPDH, GAR1, GART, GATM, GCC1, GCC2, GCLM, GCN1, GDI1, GEMIN5, GFM1, GFPT2, GGA1, GGT1, GHITM, GK, GLG1, GLIPR1, GLIPR1L1, GLIPR2, GLRA2, GLRA3, GLUD1, GLUL, GMPS, GNA13, GNAL, GNAO1, GNAQ, GNAS, GNB4, GNB5, GNG12, GNG7, GOLGA5, GOT1, GOT2, GPANK1, GPATCH1, GPATCH4, GPC4, GPC6, GPCPD1, GPD1, GPI, GPR107, GPX4, GRAMD1A, GRIA1, GRIK2, GRIK3, GRIN1, GRIN3A, GRK3, GRK6, GRPEL1, GSTM4, GTF2A2, GTF2B, GTF3C5, GTPBP1, GTPBP4, GYG2, H2AC1, H2AC20, H3-3A, H4C1, HADHA, HCN1, HDAC2, HDLBP, HEATR4, HEATR5B, HECTD1, HELZ, HELZ2, HERC2, HERPUD1, HEXB, HIP1, HK2, HM13, HMCN1, HMG20A, HMGB1, HMGB2, HNRNPA2B1, HNRNPD, HNRNPDL, HNRNPF, HNRNPL, HNRNPUL1, HPCAL1, HPGDS, HPRT1, HSBP1, HSD17B10, HSF1, HSP90AA1, HSP90B1, HSPA4L, HSPA5, HSPA8, HSPA9, HSPD1, HSPE1, HSPG2, HTR1A, HTT, HUWE1, HYDIN, HYPK, IAH1, IDH2, IFT140, IFT172, IFT20, IFT57, IFT74, IFT80, IFT81, IGFALS, IKBKE, ILK, ILKAP, IMPA1, IMPDH1, INO80, INPP5A, INPP5F, INSR, INTS6L, IPMK, IPO5, IPO7, IQCH, IQUB, IRF2BPL, ISCU, ITGA5, ITGB1, ITSN1, IVNS1ABP, IWS1, JADE1, JAG1, KARS1, KAT2B, KAT5, KCNAB2, KCNH7, KCNMA1, KDELR2, KDM1A, KDM1B, KDM2B, KDM3A, KDM5D, KDM6A, KDM8, KHDRBS2, KHNYN, KHSRP, KIAA0319, KIAA0513, KIF15, KIF17, KIF19, KIF1A, KIF1B, KIF26A, KIF27, KIF2A, KIF3A, KIF3B, KIF5B, KIF6, KIFAP3, KLC2, KLKB1, KMT2C, KMT5A, KPNA4, KRR1, KRTCAP2, L2HGDH, LAMA1, LARP1, LARP1B, LARS1, LASP1, LBR, LCMT2, LEF1, LEMD3, LENG8, LETM1, LIMS1, LIN54, LIN7B, LIN9, LMF2, LMNA, LMO1, LONP1, LOXHD1, LRBA, LRP4, LRRC27, LRRC45, LRRC47, LRRC4B, LRRC56, LRRC59, LRRC71, LRRCC1, LRRFIP2, LRWD1, LSM1, LSM14A, LTA4H, LTN1, LUC7L, LUC7L3, LYPLA1, LZIC, LZTFL1, MAB21L1, MACF1, MACO1, MADD, MAEA, MAGOHB, MAN1B1, MAN2A1, MAN2C1, MANF, MAP2K1, MAP3K11, MAP3K12, MAP3K2, MAP3K3, MAP3K4, MAP3K5, MAP3K7, MAP4K5, MAPK1, MAPK10, MAPK11, MAPK15, MAPK7, MAPKBP1, MAPRE1, MARCHF5, MARK2, MARK3, MAT2A, MBD3, MBLAC1, MCAT, MCM5, MCM6, MDH1, MDH2, MDN1, ME1, MEIG1, MEIS2, METAP2, METTL14, METTL25, METTL3, MFAP1, MFN1, MFN2, MGAT1, MGST3, MIB1, MICOS10, MIEN1, MIF, MIIP, MIMS1, MINDY4, MLX, MNAT1, MNS1, MORC2, MORF4L1, MORN1, MORN3, MORN5, MOV10L1, MPDZ, MPP2, MPPED1, MRAS, MRC1, MRC2, MROH1, MRPL12, MRPS16, MRPS25, MRPS35, MRPS5, MRPS9, MSH4, MSI1, MSI2, MSN, MT-CO1, MT-CO2, MT-ND2, MT-ND4, MT-ND5, MTA3, MTHFD1, MTRFR, MTSS2, MVP, MYCBP, MYCBP2, MYCBPAP, MYEF2, MYG1, MYH11, MYL1, MYL12B, MYL6B, MYL9, MYO15A, MYO1E, MYO6, MYO7A, MYOF, NAA10, NAA15, NAA20, NAA40, NACA, NALCN, NAP1L1, NAPEPLD, NARS1, NAV2, NCAM1, NCAPD2, NCAPH, NCLN, NCOA5, NCOR1, NCSTN, NDRG1, NDUFA12, NDUFA13, NDUFA8, NDUFA9, NDUFAF3, NDUFB5, NDUFB8, NDUFB9, NDUFS1, NDUFS4, NDUFS5, NDUFV1, NEDD8, NEK1, NEK7, NEK8, NEMF, NEO1, NF1, NFAT5, NFIX, NFX1, NICN1, NIPBL, NIPSNAP1, NISCH, NKX2-4, NME1, NME2, NME8, NNT, NOMO2, NOP10, NOP56, NOSTRIN, NOTCH2, NPEPPS, NPHP1, NPR1, NPR2, NR6A1, NRBP2, NRXN1, NSA2, NSD1, NSF, NTMT1, NUB1, NUBP2, NUCB1, NUCLEOLIN, NUDC, NUDCD1, NUDCD3, NUDT18, NUDT9, NUP205, NUP210, NUP50, NVL, ODAD2, ODAD3, ODAD4, ODC1, OFD1, OGDHL, OGT, OLA1, OMA1, ONECUT1, OPLAH, OSBP2, OSBPL2, OSBPL9, OSCP1, OTOF, OTUD5, OXA1L, OXCT1, P2RX4, P4HB, PA2G4, PABPC4, PACRG, PAFAH1B1, PAK1, PAK3, PAN3, PAPSS2, PARP2, PARP3, PARVB, PBRM1, PBX3, PCCA, PCCB, PCDH1, PCDH11X, PCDH11Y, PCDH9, PCDHB10, PCK1, PCK2, PCSK1, PCSK2, PDCD10, PDCD11, PDCD4, PDE2A, PDE4D, PDHB, PDIA3, PDIA5, PDS5B, PELI2, PELO, PFDN2, PFDN4, PFDN6, PGBD3, PGD, PGK1, PGLYRP2, PGM1, PGM2, PGRMC2, PHACTR4, PHB1, PHF7, PHKB, PHTF2, PI16, PI4KA, PICK1, PIGP, PIGT, PIK3C3, PIM1, PIP4K2B, PITPNA, PIWIL1, PKD1L2, PKD2, PKD2L1, PKM, PKN2, PKNOX2, PLAA, PLAC8L1, PLCB4, PLCE1, PLEKHB2, PLEKHH2, PLEKHM3, PLK1, PLSCR1, PLXNA1, PNKP, PNN, PNPLA7, POGK, POLA1, POLG, POLH, POLR2A, POLR2B, POLR2K, POLRMT, POR, PPEF1, PPFIA1, PPFIA2, PPFIBP1, PPIB, PPIG, PPM1A, PPP1CA, PPP1R12B, PPP2CA, PPP2R1A, PPP2R2A, PPP3R1, PPP4R3A, PRDX2, PRDX3, PRDX5, PRELID3B, PRKACA, PRKAR1B, PRKAR2A, PRKCA, PRKCI, PRKCSH, PRKDC, PRMT1, PRMT8, PROX1, PRP4K, PRPF18, PRPF19, PRPF38A, PRPF38B, PRPF6, PRPF8, PRSS12, PRXL2B, PRXL2C, PSD3, PSENEN, PSMA4, PSMB1, PSMB4, PSMB7, PSMC4, PSMC5, PSMD1, PSMD12, PSMD13, PSMD14, PSMD2, PSMD3, PSMD4, PTBP1, PTK7, PTP4A3, PTPDC1, PTPN23, PTPN4, PTPRN2, PTRH2, PTS, PURA, PYGM, QDPR, QPRT, RAB11A, RAB11FIP3, RAB1A, RAB28, RAB2A, RAB39B, RAB3C, RAB4A, RAB6A, RAB7A, RAB8A, RABGAP1L, RABL2A, RAC1, RAC2, RACK1, RAD23A, RAD50, RAD54L2, RAF1, RALA, RALGAPA1, RAN, RANBP10, RAP1B, RAPGEF4, RARS1, RASGRF1, RASSF1, RASSF8, RBBP5, RBBP6, RBBP7, RBCK1, RBM10, RBM18, RBM22, RBM25, RBM39, RBM4, RBM8A, RBPMS, RBSN, RBX1, RCC1, RCN1, RCN2, RECQL, RECQL5, REV1, RFC5, RGS5, RHOA, RIBC2, RIC1, RIGI, RIIAD1, RILPL1, RIMS2, RIPOR2, RMDN1, RMND1, RNASEH1, RNF123, RNF150, RNF185, RNF31, RNF34, RNF40, ROR1, RPGRIP1L, RPL11, RPL12, RPL13, RPL13A, RPL17, RPL18, RPL18A, RPL19, RPL21, RPL22, RPL23, RPL23A, RPL24, RPL26, RPL27, RPL27A, RPL28, RPL29, RPL3, RPL30, RPL31, RPL32, RPL35A, RPL36, RPL36A, RPL37A, RPL38, RPL39, RPL5, RPL6, RPL7, RPL7A, RPL8, RPL9, RPLP0, RPLP1, RPLP2, RPN1, RPN2, RPS10, RPS11, RPS12, RPS13, RPS14, RPS15, RPS15A, RPS16, RPS17, RPS19, RPS2, RPS20, RPS21, RPS23, RPS25, RPS28, RPS3, RPS3A, RPS4Y1, RPS5, RPS6KB2, RPS7, RPS8, RPS9, RPSA, RPUSD2, RRM1, RRS1, RSBN1L, RSPH1, RSPH14, RSPH3, RSPH4A, RSPH6A, RSPH9, RSRC2, RTF1, RTF2, RTN1, RTRAF, RUNDC1, RUNDC3B, RUSF1, RUVBL1, RUVBL2, RYK, RYR2, SAMD8, SAP18, SAR1A, SARAF, SARNP, SART1, SART3, SAXO1, SAXO2, SAXO4, SBF2, SCAMP1, SCAP, SCAPER, SCGN, SCLT1, SCN2A, SCO1, SDAD1, SDCBP, SDF4, SDHA, SDHB, SDHC, SDHD, SDSL, SEC11C, SEC13, SEC24C, SEC31A, SEC61B, SEC61G, SEL1L, SEL1L3, SELENOF, SELENOT, SELENOW, SEPHS1, SEPTIN11, SEPTIN4, SEPTIN7, SERP2, SET, SETD2, SETMAR, SF1, SF3A1, SF3A2, SF3A3, SF3B1, SF3B2, SF3B3, SF3B5, SF3B6, SFI1, SFSWAP, SGSM1, SGSM3, SGTB, SH3GLB1, SHANK3, SIDT1, SIN3A, SKI, SKP1, SLC12A5, SLC12A9, SLC15A2, SLC16A12, SLC20A1, SLC25A11, SLC25A12, SLC25A24, SLC25A30, SLC2A3, SLC30A2, SLC30A6, SLC30A9, SLC35E1, SLC38A10, SLC38A11, SLC39A7, SLC40A1, SLC46A3, SLC4A10, SLC60A1, SLC6A5, SLC9B2, SLMAP, SLU7, SMAD3, SMARCA1, SMARCA4, SMARCA5, SMARCAD1, SMARCB1, SMARCC2, SMARCD1, SMC1A, SMC3, SMC4, SMG6, SMYD1, SNAP25, SND1, SNRNP200, SNRNP70, SNRPB, SNRPC, SNRPD2, SNRPD3, SNRPF, SNTB1, SNW1, SNX2, SNX27, SNX32, SOAT1, SOD2, SORT1, SOX2, SPAG1, SPAG17, SPAG6, SPAST, SPATA6, SPCS1, SPCS2, SPCS3, SPEF1, SPEF2, SPEN, SPG7, SPINT3, SPMIP5, SPON1, SPTAN1, SPTBN1, SPTLC1, SQSTM1, SRCAP, SRGAP1, SRGAP3, SRP68, SRP72, SRPK3, SRPRA, SRPRB, SRRT, SRSF1, SRSF10, SRSF4, SRSF6, SSNA1, SSR1, SSR2, SSR3, SSRP1, SSU72, ST13, ST7, STAM2, STIL, STIM1, STIP1, STK10, STK24, STK3, STK36, STK38L, STK39, STK4, STOM, STOML3, STPG4, STRIP1, STRN, STT3A, STUM, STX16, STXBP1, STXBP2, STXBP5, SUCLA2, SUGP1, SUGT1, SUPT16H, SUPT5H, SUPT6H, SUZ12, SVOP, SYAP1, SYK, SYMPK, SYN2, SYNE1, SYNGR1, SYNGR2, SYNJ1, SYP, SYT1, SYT11, SYT14, TAF1, TAGLN3, TAOK1, TAOK2, TARDBP, TBC1D13, TBC1D30, TBC1D31, TBCA, TCHP, TCP1, TDRKH, TECR, TEKT1, TEKT2, TEKT3, TEKT4, TENM2, TENT4A, TENT5C, TENT5D, TEP1, TEX2, TEX9, TH, THOC1, THOC2, TIA1, TIGD1, TIGD6, TIMCC, TIPE1, TKT, TLE3, TLN1, TM2D1, TM9SF3, TM9SF4, TMBIM1, TMED10, TMED4, TMED7, TMEM107, TMEM129, TMEM138, TMEM14C, TMEM164, TMEM184C, TMEM222, TMEM232, TMEM258, TMEM39A, TMEM50B, TMEM67, TMPRSS2, TMPRSS9, TNFAIP8, TNIK, TNPO1, TOB2, TOGARAM1, TOMM20, TOMM40, TOMM70, TOP1, TOP2A, TP53BP2, TP63, TPD52L2, TPGS1, TPI1, TPM1, TPM3, TPR, TPRG1, TPT1, TRA2A, TRA2B, TRAF2, TRAF3, TRAF4, TRAF5, TRAF6, TRAM1, TRAP1, TRAPPC10, TRAPPC11, TRHDE, TRIM9, TRIO, TRIP11, TRIP12, TRMT1L, TRPA1, TRPC6, TRPM2, TRPM3, TRPT1, TSFM, TSGA10, TSNAXIP1, TSPAN11, TSPAN17, TSPAN9, TSPOAP1, TSTD1, TTBK1, TTC29, TTC38, TTC5, TTC6, TTLL7, TTLL8, TTN, TUB, TUBA1A, TUBA1C, TUBB4B, TUFM, TUSC3, TUT7, TXLNA, TXN, TXNDC17, TXNDC9, TXNRD1, TXNRD2, U2AF2, U2SURP, UBA1, UBA52, UBAC1, UBB, UBE2B, UBE2D2, UBE2D3, UBE2G1, UBE2G2, UBE2I, UBE2J2, UBE2L3, UBE2M, UBE2N, UBE2V1, UBE2Z, UBL3, UBL5, UBQLN1, UBR2, UBR3, UBR4, UBR5, UBXN4, UCHL3, UCHL5, UFC1, UGCG, ULK2, UNC13B, UNC50, UNC5B, UNC80, UNG, UPF1, UPF3B, UQCC1, UQCRC1, UQCRFS1, UQCRQ, USP14, USP2, USP5, USP6NL, USP7, UTP14A, VAMP1, VAPA, VBP1, VCP, VDAC1, VDAC2, VMP1, VPS13B, VPS13C, VPS28, VPS29, VPS35, VPS37C, VPS45, VPS4A, VWA3A, VWA3B, VWA5A, WAPL, WASHC4, WASL, WBP2, WDFY3, WDR35, WDR46, WDR49, WDR70, WDR81, WDR83OS, WDR86, WNK1, WWOX, XBP1, XIRP2, XPA, XPR1, XRCC5, XRN1, XRN2, XRRA1, YBX2, YBX3, YIF1B, YIPF3, YME1L1, YPEL5, YTHDC1, YTHDF2, YWHAE, YWHAZ, ZBBX, ZBED8, ZC2HC1A, ZC3H12C, ZDHHC2, ZDHHC3, ZFAND5, ZFR, ZGPAT, ZMPSTE24, ZMYM2, ZMYND11, ZMYND8, ZNF207, ZNF226, ZNF333, ZNF346, ZNF878, ZNFX1, ZNRD2, ZRANB1, ZRANB2, ZRSR2, ZSWIM2
